Paper: PMC5576720
Gene lists read by software from the paper's tables and supplementary files (Rummagene). Names were converted to human gene symbols, whatever the organism studied; row order is not kept.

Column: v1.xml-Table_4-Gene
Genes (5): CFTR, FBN1, SCNN1B, TCOF1, TGFBR2

Column: v1.xml-Table_5-Gene
Genes (6): CCDC40, CFTR, PHYH, SCNN1G, TCOF1, TERT
